Paper: PMC11150407 (part 31 of 37)
Gene lists read by software from the paper's tables and supplementary files (Rummagene). Names were converted to human gene symbols, whatever the organism studied; row order is not kept.

Column: 41467_2024_48953_MOESM6_ESM.xlsx-Table_S3-5-Unnamed_142
Genes (77): AP2M1, ARHGAP10, AVPR2, BDH1, BIRC5, C5AR1, CCNT2, CCR3, CDKN1A, CHRNB1, COX6B2, CRK, CSH1, CXCL10, DAPP1, DDX1, DEFB128, ECM2, ERCC2, EXOC3, FBXW2, FGFR3, FKBP6, FMO1, GNAI3, GNAQ, GNGT2, HLA-DMB, IBSP, IFNA5, IKBKE, ILF3, IRS1, JAK2, KIF4A, KMT2C, MAP3K2, MAP4K1, MUC20, NFRKB, NMUR2, NRAS, OR5B12, OSBP, PIGR, POLR2B, PPP1CA, PRKX, PSMB4, PSMB6, PTPN1, RAB31, RAB4A, RAE1, RALBP1, RPL7A, RPLP0, RYR2, SEC23B, SIGIRR, SLC1A3, SLC27A5, SLC39A8, SLC8A1, SMPD3, SRGAP1, SRPRA, SUCNR1, TEAD2, TGFBI, TPO, TRPC6, TRPV5, TSPAN12, UBE2A, VDAC2, WNT5B

Column: 41467_2024_48953_MOESM6_ESM.xlsx-Table_S3-5-Unnamed_143
Genes (75): AMDHD1, CCL13, CCPG1, CDC25B, CERS3, CERT1, CHRM3, CHRND, CNTN2, CTNNB1, CXCL11, CXCL13, CYP4B1, EGFR, EIF4A2, EXOC2, FGF12, FKBP9, GNAI2, GNB5, GNGT1, GPAM, GPR68, IL5RA, IRS2, ITGB5, KIF2C, KNL1, KPNA7, KRAS, LHCGR, LY75, MAP2K6, MAPK9, MBL2, MEF2C, MGAM, MUC21, NCBP2, NMUR1, NSDHL, OR2S2, OR5AP2, PDGFRB, PELI3, PMCH, POLD1, POLR1C, POLR2L, PPP1CB, PSMB1, PSMB3, RPL10L, RPLP2, RPS27A, RYR3, SEC23A, SEC24A, SH3GL3, SLC1A4, SLC39A3, STK24, TAP1, TFPI2, TNK1, TPR, TRPC7, TSC1, TUBA1B, UNC93B1, UPP1, UQCRHL, VDAC1, XCL1, ZYX

Column: 41467_2024_48953_MOESM6_ESM.xlsx-Table_S3-5-Unnamed_144
Genes (73): AKR1C4, AXL, CAMK2D, CCNT1, CHAD, CHRM5, CHRNA2, CHRNE, CREM, CSF2RA, CXCL12, DEFB127, DENND4A, DGKK, DNM1L, F2R, FCGR1A, GABRR3, GCK, GCKR, GNAI3, GNB4, H1-0, H2AC18, HTR1D, HUWE1, LPCAT4, MAP3K3, MAPK6, MAPK8, MCHR1, MT-ATP8, NCBP1, NUP107, OR51S1, OR5B17, PAPOLA, PDGFRA, PELI3, PLA2G2E, PLCB2, PLCB4, PLXNA4, PLXNB3, POLR1D, POLR2C, PPP1CA, PRKCSH, PRODH, PRPS1, PSEN1, PSMB2, PSMB4, PTEN, QTGAL, RELB, RHBG, RNASEH2A, ROR2, RPLP1, RPSA, SEC24D, SEMA4D, SH2B1, SLC1A5, SMPD2, SRPRA, STAT1, SYNM, UBE2D1, UTS2R, VIL1, ZNF225

Column: 41467_2024_48953_MOESM6_ESM.xlsx-Table_S3-5-Unnamed_145
Genes (73): ADAM17, ADORA3, AP2M1, ARF1, CCL11, CD55, CHPF2, CHRNA1, CHRNG, CLCA4, CSF2RB, CXCL13, DDX21, DEFB126, DGKI, DGKK, DOK1, EEA1, EIF4A1, ENPP1, ERCC3, FASLG, FGFR2, FLNB, FMO2, GABRR2, GPR65, HADHA, HJURP, HMGCR, HRAS, HSP90AB1, HTR1E, IFNA16, MAD1L1, MAN2A2, MAP2K6, MAPK3, MCHR2, MRC1, NOG, NRAS, NUP133, OPRK1, OR5I1, PLA2G2F, PLCB3, PLXNB2, PSEN2, PSPH, PTPN2, RBM17, RBX1, RPL10A, RPLP1, RYR1, S100A6, SH3GL2, SKI, SLC16A3, SLC1A6, SLC25A6, SLC8A3, SMPD1, SRSF5, STK26, TAP1, TEAD3, TGFB3, TNIK, TUSC3, UBE2B, UQCRB

Column: 41467_2024_48953_MOESM6_ESM.xlsx-Table_S3-5-Unnamed_146
Genes (72): ADORA1, AKR1C3, ANGPTL4, AP2M1, ARHGAP33, ARHGEF25, ATP11B, BCKDHB, BCL2L1, CAMK2A, CAPZA1, CDKN1A, CHRM4, DEFB125, DERL2, DGKI, ELL, FAS, FBXW2, FBXW7, FGF11, FKBP5, FOXO4, FUS, GABRR1, GMNN, GOT2, GPAT2, GPR65, HCAR3, HCRTR1, HMGA1, HTR1B, IFNA17, IFNA8, IMPA1, ITGA1, KLHL20, KPNA5, MORF4L2, MT-ATP6, MUC13, NDUFAB1, NEFL, NR4A1, OR6C70, PAK2, PDPK1, PLA2G2D, PLCB1, PLN, PLXNB1, POLD2, PPP1CC, PROS1, PSMA8, PSMB1, PTPN18, RAC3, RORA, RPS6KA5, S100A4, SEC61A1, SEC61A2, SLC1A7, SLC20A1, SLC25A5, SLC39A2, TAF9, TGFB2, TPO, ZNF585A

Column: 41467_2024_48953_MOESM6_ESM.xlsx-Table_S3-5-Unnamed_147
Genes (73): AGRN, ARHGAP4, BCKDHA, BIRC5, CAMK2B, CCL15, CDK9, CEPT1, CES5A, CHRNA4, COXFA4L2, CRYBA4, CSPG4, DEFB124, DERL3, EP300, F2, FMO3, FOXO3, FYN, GNA11, GOT1, GPR63, H2AC20, HSP90AA1, HSPA6, HTR1A, IL6ST, ILF2, ITGA11, LEPR, MAP3K1, MRC1, MRC2, MUC15, MYO6, NCBP2, NECTIN3, NUP160, OR14C36, OR14I1, PAK1, PIM2, PLA2G2A, PLCB3, PMCH, POLR2D, POU2F2, PPARG, PPP1R12A, PPP2CB, PSMB7, RAC1, RAE1, RAF1, RARG, RGS6, RNASEL, RNF41, RPS4X, RUVBL1, S100A4, SLC17A7, SLC39A5, STAT3, TBL1XR1, TCEA1, TPM3, TRPC3, TUBB1, UBC, VCL, ZNF224

Column: 41467_2024_48953_MOESM6_ESM.xlsx-Table_S3-5-Unnamed_148
Genes (72): ADORA2B, ADRA2C, ARRB1, ASNS, ATP2A3, ATP9B, CAV3, CCL14, CDH1, CHRM1, CLTC, CSF1, CST6, CYP2C19, CYSLTR2, DEFB123, DERL1, DNAH1, EGFR, ERCC6, FMO4, GPCPD1, HLA-DPA1, HRAS, IFNA7, IKBKB, ITGA5, LDLRAP1, MAD2L1, MAN2A1, MAP3K14, MAP3K7, MAPK1, MCHR1, NCBP1, NTF3, NUP153, NUP50, OR6C76, PF4, PIK3C2G, PIM1, PLCB1, PLCB2, PLIN2, PNRC1, POLD3, PPIE, PPIH, PSMB2, PSMB8, PTPN11, PXN, RAF1, RASGRP2, RBX1, RGS4, RHO, RICTOR, ROCK1, RPL18A, RRAS, SEC24C, SLC9A1, SMO, TSHR, TUBA3C, UBB, UBC, WNT5A, WWP1, ZNF587

Column: 41467_2024_48953_MOESM6_ESM.xlsx-Table_S3-5-Unnamed_149
Genes (73): ACTG1, ADORA2A, ATP2A2, ATP9A, B3GALT6, BIRC2, CAMK2G, CCL13, CD86, CDK5R1, CDK7, CHRM2, CHRNB3, CLTA, CNTN1, CXCL16, CYP2C18, DEFB121, DGKZ, DHCR7, FMO5, FOS, GC, HCAR2, HCRTR2, HERPUD1, HRAS, IFNA2, IL2, IL6R, ILF3, INPP1, ITGA2, KLHL21, KPNA3, LAMB4, LPIN1, MAPK9, MRC2, MUC16, MYLK2, NDEL1, NOS1, NTF4, NUP133, ODC1, OR2S2, OR6C75, OR7E24, PBXIP1, POLR2E, PSMB5, PTGS2, PYCR1, RAC1, RASGRP1, RASGRP2, RBBP4, ROCK2, SEC24B, SEC61A1, SLC18A2, SLC9A2, SMURF2, SRD5A1, TAF4, TAF6, TEAD4, TRIB3, TUBB6, UBB, VEGFD, WNT5B

Column: 41467_2024_48953_MOESM6_ESM.xlsx-Table_S3-5-Unnamed_150
Genes (73): ABCC4, ADRA2B, ARRB2, BIRC3, BMF, CCL11, CHRNA3, CLOCK, CSF3R, CYP8B1, EEA1, ENPP3, ERO1A, FADS2, FBXW8, FGF1, FGF21, FOXO1, GAL, H2BC9, HLA-DPA1, IFNA1, IKBKG, IL13RA1, KCNF1, KCNJ3, KPNA4, LAMB3, LDHB, MAPK1, MAPK8, MUC12, NAMPT, NDRG4, NFKBIB, NTS, NUP54, OR13G1, OR1Q1, PHKB, PIK3CB, PLCB1, PLCB3, PRKX, PSMB6, PTPN11, RAB1A, RAC1, RAC2, REPIN1, RFC4, RGS1, RUVBL2, RYR2, SEMA5B, SLC16A7, SLC18A3, SLC39A4, SMC1A, SMURF1, SRP54, STAMBPL1, THEM4, TICAM1, TMLHE, TNC, TNF, TUBB3, UBE2W, UQCRH, XCL2, ZBTB16, ZNF585B

Column: 41467_2024_48953_MOESM6_ESM.xlsx-Table_S3-5-Unnamed_151
Genes (72): ACTC1, ADRA2A, AHR, AMDHD1, ARHGAP4, ATP10D, BAAT, BAK1, BGLAP, CAV2, CD247, CEP250, CHPT1, CHRNA6, CHRNB2, CLK4, CSK, CTNND1, CX3CR1, CXCL10, CYSLTR1, DEFB107A, EPO, EXTL3, FABP1, FADS1, FBXO17, FGF2, FLNA, GALNT8, GAPDH, GRHPR, HIP1, IFNA21, IL4, INPPL1, ITCH, ITGA4, ITGAV, LMAN1, MAP3K8, MCHR2, MDM2, MITF, NKD1, NOS1, NRAS, NUP155, OR6C74, POLR2F, POMC, PSMB3, PTAFR, RFC5, RGS9, RICTOR, RPS5, RPS6KA1, RYR3, SEC11C, SEMA5A, SH3GL2, SLC15A1, SLC32A1, SLC39A7, SPTB, SRGN, TNC, TNFRSF4, TRH, UBOX5, ZNF586

Column: 41467_2024_48953_MOESM6_ESM.xlsx-Table_S3-5-Unnamed_152
Genes (72): ACKR1, ADSS2, AP2M1, BCL2L11, BCL2L2, BID, CAMK2D, CAV3, CCRL2, CDK8, CHRNA5, CHRNB4, CLK3, CSF3, CXCL11, CXCR6, CYP2W1, DAO, DEFA5, DLST, DOCK2, FGF20, FGF3, FYN, GALNT7, GEMIN2, GK, HLA-DMA, HSP90AA1, HSPA5, HSPA8, HTR2C, IFNA4, IKBKG, IL13RA2, KPNA1, MAFF, MED31, MSH2, NCK1, NFKBIA, NKD2, OR51Q1, OR7A5, PDE6D, PDPK1, PGD, PGGT1B, PIKFYVE, PLCB1, PLOD2, PMPCB, PPP2CA, PPP2CB, PPP2R1B, PRKX, PSMB4, RASGRP1, RBBP7, RFC2, RGS7, ROCK1, RPL7A, SEC61A2, SLC16A8, SLC38A2, SLC8A1, SMARCD3, TAF5, TNF, UBE2Z, ZNF223

Column: 41467_2024_48953_MOESM6_ESM.xlsx-Table_S3-5-Unnamed_153
Genes (71): ADORA3, ANXA9, ARMCX1, ARRB1, BDP1, CAMK2A, CAV1, CAV2, CDC42, CDK5, CHRM5, CLK2, CLU, COX5A, CPS1, CSF2, CXCR5, CYB5A, CYP26C1, DEFA6, FASLG, FGF4, FLNB, FOXO3, GABRE, GAD2, GALNT6, HDAC3, HLA-DMA, HPSE, HTR2A, IFI6, JAK1, KPNA2, LMAN2, MAG, MAPK7, MC5R, MED30, MYLK3, ODF2, OR2S2, OR56A1, OR6Y1, PIK3CA, PIK3CB, POLR2G, PPP2R5D, PSMB1, PSMD11, PTPN18, PYGO1, RASA1, RBX1, RFC3, RGS16, RGS2, RGS8, ROCK2, RPS2, RPS6KA3, RYR3, SCARB1, SLC15A2, SLC39A6, SRD5A3, SSR1, STX8, TFCP2, UBE2S, ZNF343

Column: 41467_2024_48953_MOESM6_ESM.xlsx-Table_S3-5-Unnamed_154
Genes (69): ACADVL, ADORA1, ADORA3, ALDH18A1, CAMK2B, CCN2, CDK4, CHP2, CHRNA7, CLK1, CNOT8, CREBL2, CSF1, CSF2RB, CYP21A2, DNM1, DYRK1A, FCGR2B, FCSK, FGF5, FOXO1, FOXO3, GALNT5, GRIN1, GTF2A1, H2BC3, HDAC1, HSPA2, HTR1F, HTR2B, IFIH1, ITGA3, KIFC1, MAP2K4, MAPK6, MAPK9, MSH3, NELFCD, NOS1, NPAS2, NPY5R, OLR1, OR10A3, PFKFB1, PICK1, PIK3C3, PIK3CA, PLXND1, PMPCA, POLR2H, PPM1A, PSMB2, PTPN11, RFC1, RPS6KA2, RUVBL1, RYR1, SEC24A, SLC38A1, SLC39A8, SRD5A2, TNFRSF1B, UBE2U, UTS2B, WAS, XCL1, XDH, ZBTB16, ZNF222

Column: 41467_2024_48953_MOESM6_ESM.xlsx-Table_S3-5-Unnamed_155
Genes (69): ABI1, ADRA1D, AGT, ALAS1, AMOT, AP1M1, ARAP3, ATP8B4, CAMK2G, CAV1, CCND3, CDH5, CHRNA9, CLU, COX5A, DEFA3, DGKQ, DNM2, EGFR, EIF5A, F2RL1, FAS, FBXW7, FGF6, FKBP1A, FLNC, GAD1, GIT2, GTF2A2, HDAC2, HTR1F, IFNA14, IFNLR1, IGF1R, IKBKB, ITGA2B, ITGA9, JAM2, KCNG1, LPIN2, MAPK3, MAPK8, MBL2, MMP3, MMRN1, MPL, NDC80, NUP188, NUP50, OR10A2, OR14I1, OR2B6, PAOX, PFKFB3, PIK3CB, PIK3CD, PPP1CC, PPP2R5C, PTGER1, RPS3, SLC39A3, TAF4, UBE2O, UGT2A1, UGT2B4, XDH, ZBTB18, ZNF101, ZNF208

Column: 41467_2024_48953_MOESM6_ESM.xlsx-Table_S3-5-Unnamed_156
Genes (68): ADORA1, ADRA1B, ALB, AP2B1, AP3M1, ARAP1, ARHGAP39, BCL2L11, CCND2, CDH4, CDK1, CDK7, CLSPN, CORIN, CYP2E1, CYSLTR2, DCTN2, DEFA4, F2RL2, FGF7, FHL2, G6PC2, GANAB, GFPT1, GHSR, H2BC26, H2BC5, HTR1D, IL1RAP, IL4R, IRF4, ITGA2, KISS1, KLF6, LINGO1, LMNA, LPIN3, MAFG, MAP2K2, MAP3K9, MAPK1, MAPK4, MAPKAPK3, MSH6, NDUFA10, NRAS, OR10A5, PDE6C, PFKFB2, PIK3CA, PPP1CA, PPP2R5B, PRKX, PSMD10, PSMD11, PTGER3, PTPN12, RAE1, RAF1, RNF135, RNF182, RPS15A, SEC24C, SLC15A3, TFDP1, USP18, WASL, ZNF584

Column: 41467_2024_48953_MOESM6_ESM.xlsx-Table_S3-5-Unnamed_157
Genes (63): ABLIM1, ACKR4, ADRA1A, APOA1, ARAP2, ARRB2, ATP2A3, ATP8B3, CHP1, CHRNA2, CYSLTR1, CYSLTR2, DEFA1, DNAJC8, DNM3, EGFR, ESAM, FGF8, G6PC3, GABRG3, GALNT4, GPAT4, GRB14, H2BC17, HTR1E, IKBKG, LAMB2, LCP2, NCF1, NDUFA10, OASL, OPN3, OR14C36, OR56A5, OS9, PAPSS2, PDCD5, PDE6B, PFKFB4, PIK3CA, PPP1CB, PPP2R5E, PRKAG2, PRLR, PSMD13, PTAFR, PTPN13, RAF1, RHBG, RIGI, RPS27A, RPS6KB1, SEC24B, SEMA6D, SLC25A2, SOS2, TFDP2, TNF, UBC, UGT2B7, WIF1, ZNF205, ZNF221

Column: 41467_2024_48953_MOESM6_ESM.xlsx-Table_S3-5-Unnamed_158
Genes (64): AKR1B1, AMY2A, AP1M2, ARHGAP35, ATP2A2, ATP8B2, AVP, BCL2L11, BCL6, BIRC5, CAMK2A, CCND1, CD247, CDH2, CDK1, CKM, CXCL14, DHCR7, DNM1, EFNA5, EIF2B5, FBXW8, FGF9, FNTA, FOSB, GABRG2, GAL3ST1, GALNT3, GNAI1, H2BC15, HTR1B, HTT, IFNA16, JAM3, KCNG2, KIF5B, KNG1, LPCAT1, MAFK, MAP3K7, MAPK7, NFKBIA, NUMB, NUP133, OR10A4, OR2B3, PARVB, PCCB, PECAM1, POLR2I, PSMB8, PSMD10, PTPN14, S100A6, S1PR2, SEC61A1, SFPQ, SLC16A3, SLC25A4, TICAM2, UBE2K, VEGFD, ZNF100, ZNF446

Column: 41467_2024_48953_MOESM6_ESM.xlsx-Table_S3-5-Unnamed_159
Genes (65): ABLIM1, ACKR3, ADORA3, ADSS2, ALDH5A1, AMY2B, ARHGAP35, ATP2A1, ATP8B1, CAMK2B, CD160, CHP2, CHRNA1, CISH, CRAT, DCTN4, DHPS, EGFR, EIF2B4, EP300, FCGR1A, GNAI2, H2BC12, HAS2, HLA-DRA, HMGCR, HTR1A, IL3, ITGA1, LAMB1, LCP2, LIFR, MAD1L1, MAP3K8, MAP3K9, NFKB1, NUP54, OGN, OPRM1, OR2B2, OR56A4, P2RY6, PGLYRP1, PIK3CB, PPP2R5D, PSMD13, PTPN7, RAB5A, RELA, SEC24D, SEH1L, SLC39A2, SOS1, STAT1, TGFBR1, TICAM1, TOP1, UBB, UBQLN2, UGT2B28, XCL2, XIAP, ZFP36, ZNF445, ZNF583

Column: 41467_2024_48953_MOESM6_ESM.xlsx-Table_S3-5-Unnamed_160
Genes (66): ADORA2B, ATP2A3, ATP5MC3, CDH2, CHP1, CNTNAP1, CSF3R, CTDP1, CXCL12, CXCL16, CYSLTR1, DCTN1, DGKK, EFNB3, EIF2B3, ENG, EPN1, FBXO17, GALNT2, GH1, GHRL, GNAI3, GRB10, GSTP1, HSD17B1, HSD17B12, IFNB1, IKBKE, KCNG3, LAT, MAN1C1, MAP2K1, MAP3K5, MNAT1, MYD88, ODAM, OPN4, OR10A7, PARVA, PCCA, PIK3CA, PIK3R5, PLCB2, PMAIP1, POLR2J, PPARA, PPP1R12A, PSMD12, RBBP4, RBX1, S100A4, S1PR1, SEH1L, SGO1, SLC27A2, SLC2A1, SLC39A5, SLCO1A2, SOS1, SOS2, SRSF11, SSTR1, SUMO1, TBXA2R, TNFRSF25, UBE2M

Column: 41467_2024_48953_MOESM6_ESM.xlsx-Table_S3-5-Unnamed_161
Genes (65): AKT1S1, AP2A2, ATP2A2, BCAR1, BMF, CD244, CELF1, CHRNA4, CNIH4, COX5B, DNM2, EEF2, F2R, FGF23, GFPT2, GPC5, H2BC11, HMGCL, IFNA10, IFNA17, IKBKG, IL2, ITGA2B, ITGB1, KISS1R, LIMK1, LTB4R, MAG, MAPK3, MAPKAPK2, NDST3, NFKBIE, NRAS, ONECUT3, OR56A3, P2RY4, PDE6A, PIK3CA, PIK3CB, PIK3CG, PLCB3, PLD6, PSMD14, RAD9A, RELT, RNF19B, RRM2B, RUVBL2, S100A7, SAA1, SH3BP4, SLC27A1, SLC27A4, SLC2A2, SLC39A4, SLC39A7, SMC1A, SSTR2, STAT3, STX4, UBE2N, UBQLN1, ZBTB16, ZNF202, ZNF582

Column: 41467_2024_48953_MOESM6_ESM.xlsx-Table_S3-5-Unnamed_162
Genes (63): ACKR2, ACO2, ADAM12, ADORA2A, AKR1D1, AMD1, AP2A1, ATP2A1, ATP5MC2, BAK1, CELF2, CYP17A1, DAGLA, DDOST, DGKI, DNM1L, EFNB2, EGFR, FTL, GALNT1, GPR75, GXYLT2, H2BC14, HGF, HMGN1, HTR1A, IKBKB, IKBKE, IL12RB2, IL5, ITGA5, ITGAE, KCNG4, MAP3K7, MAPKAPK3, MCEE, MDM2, ONECUT1, OR10A6, P2RY2, PIK3R4, PLCB1, POLR2K, PPP2R5A, PRKN, PTPN7, RAD9B, S1PR1, S1PR4, SC5D, SH3BP5, SLC30A8, SNAP25, SNRPB, SOS1, SRC, TAP2, TAT, TGFBR2, TPM1, TRIM25, ZNF443, ZNF460

Column: 41467_2024_48953_MOESM6_ESM.xlsx-Table_S3-5-Unnamed_163
Genes (65): ABLIM1, ACADM, ACO1, ADORA1, ADRA2C, AK3, APAF1, ARHGAP8, ATP5MC3, CAMK2D, CD55, CDK1, CDKN2B, CELF4, CHRNA3, CXCR2, CYP4Z1, DAGLA, DAGLB, EPN2, F2RL3, FBXO6, FETUB, FGF22, FLNC, GTF2H1, H2BC13, HLA-DPA1, HSD17B10, HSP90B1, IFNE, IL12RB1, ITGA4, ITGB6, KIFC3, LCLAT1, LDLR, MAP3K8, MDM2, MUC5AC, NFAT5, NPTX2, NUP153, OR6C65, OR7A5, P2RY1, PGM2, PIK3CA, PIK3R3, POLA1, PSIP1, RNF34, SHC1, SLC16A7, SLC27A6, SLC2A3, SLC30A7, SLC39A8, SLC8A1, SNRPC, SSTR3, TAP1, TAT, TREM2, ZNF200

Column: 41467_2024_48953_MOESM6_ESM.xlsx-Table_S3-5-Unnamed_164
Genes (65): ABLIM2, ADAR, ADRA2B, ARHGAP9, ATP5MC1, BOC, CAMK2A, CCL8, CFLAR, CHRNA6, COX5B, DAGLB, DIDO1, DNM3, DRD1, EHMT2, FKBP2, FLNC, FOXO1, GGCX, GXYLT1, HDAC1, HMGN4, IFNA13, IFNB1, IL4, IL6ST, ISG15, ITGAD, MAP3K5, MAP3K6, MSN, NCF1, NDST2, NPAS2, NPB, NR1H3, NUP43, OR13F1, OR56A1, OXCT1, PHF21A, PIK3R2, POLA2, POLR2L, RFT1, RNF41, S1PR3, SH2D2A, SHC3, SHMT1, SHMT2, SLC15A1, SLC26A1, SLC8A2, SMAD3, SOS2, SPP1, SSTR4, SYVN1, UBE2D3, UGGT2, YWHAB, ZBP1, ZNF442

Column: 41467_2024_48953_MOESM6_ESM.xlsx-Table_S3-5-Unnamed_165
Genes (64): ABL1, ACADL, ACMSD, ADAM10, ADRA2A, AGPAT1, ARIH1, ATP5MC2, B4GALT3, CAMK2B, CCL11, CCN2, CDK2, CHRNA5, CSF3, CXCR1, DRD2, DSC2, EIF4G1, EPN3, FAM13A, GH2, GMPR, GRM1, GSK3B, IFNA14, IL6ST, IRAK4, ITGA3, ITPR2, MAP2K4, MAP3K1, MAP3K5, MAX, MLLT1, NDST1, NRAS, NUP155, OR10A3, PAK2, PARP1, PARVG, PGM1, POSTN, PTBP1, PYY, RBX1, S1PR5, SH2B2, SHC1, SLC26A3, SLC2A4, SLC38A2, SLIT3, SMAD2, SOS1, STX4, TBP, TGFB1I1, TRPC1, U2AF2, UBE2D4, UGGT1, ZNF441

Column: 41467_2024_48953_MOESM6_ESM.xlsx-Table_S3-5-Unnamed_166
Genes (64): AGPAT2, AICDA, AP2A2, ARRB1, ATP5MC1, B4GALT4, BMX, CAMK2G, CSF2, CTNNB1, DBH, DEFA5, DRD3, GHSR, GRP, GTF2H2, HLA-DOA, IFNA16, IFNA21, IL7, ITGA9, LIMK2, MAP2K5, MAP3K6, MAP3K7, MAPK3, MCM4, MLLT3, NR1H2, OR10A2, OR2W3, PAK1, PDCD1, PHLDA2, PIAS1, PIK3R5, PPP1CC, PTBP2, RABEP1, RNGTT, RTN4, RXRA, S100A9, SHC4, SHMT1, SIN3B, SLC15A2, SLC1A1, SLC26A2, SLC2A5, SLC8A3, SMAD4, SPAG9, SPECC1L, SSTR5, ST6GALNAC4, SULT1E1, TRH, TUBGCP2, U2AF1, UBE2D1, UBOX5, UBQLN4, ZNF440

Column: 41467_2024_48953_MOESM6_ESM.xlsx-Table_S3-5-Unnamed_167
Genes (61): ABCG2, ABLIM3, ANGPT4, AP2A1, ASB14, ATP8A2, BCL2, CAMK2A, CCL7, CPA4, CYP2A13, DAB2, DEFA6, DRD4, EIF1AX, EIF4EBP1, F2, F2R, GMNN, GMPS, GRM1, GSK3A, HTR2C, IFNA17, IL6, ITGA2, ITPR2, MAP2K2, MAP3K5, MCFD2, MCM5, MRI1, NFKB1, NPY2R, NR1H4, NUP43, ODC1, OPN1MW, OPN1SW, OR10A5, OR8B8, PLD2, PLN, PMS2, POLR2A, RXRB, SC5D, SHC3, SIN3A, SLC1A2, SLC38A1, SPN, SQSTM1, SREBF1, STIM1, TAF13, TNFRSF1A, TPR, UBQLN3, UNC5B, WNT3A

Column: 41467_2024_48953_MOESM6_ESM.xlsx-Table_S3-5-Unnamed_168
Genes (60): ADRA2C, ANGPT2, APIP, ASB15, ATP8A1, B4GALT1, BAIAP2, CCND1, CHRNA7, CXCL8, CXCR4, DEFA3, DNAJC6, DRD5, EIF2B2, EIF4E, EP300, F2R, FAM13B, GCKR, GNA14, GNAI1, GSK3B, GTF2H3, GYG1, HGF, IL3, IL9, ITGA8, ITGB3, ITPR3, JAK1, JAM3, LDLR, MAP2K3, MAP2K4, MCM6, MLNR, NDST4, NFKB2, NKG7, NMUR2, NOS1, NR6A1, NRF1, OR2W1, OR56A5, PCYT2, PLD1, POLR2B, PPFIA4, RDH11, S100A8, SCN7A, SEC24D, SHC1, SHLD2, TAF11, TUBGCP3, UNC5C

Column: 41467_2024_48953_MOESM6_ESM.xlsx-Table_S3-5-Unnamed_169
Genes (60): ACP5, ADRA2B, ARHGAP1, ARID5B, ATP12A, CAMKK1, CDH1, CERS4, CUL1, CX3CR1, CXCL9, DEFA4, EFNB1, EIF2B1, F2R, GNA15, GPAT2, GPS1, GRK3, GRM5, GSK3A, GTF2H4, GYG2, INHBA, ISG20, ITGA5, ITGA7, JAK2, MAP2K1, MAP2K5, MAPK1, MCM7, MTR, NMUR1, OR10A4, OR12D2, PDIA4, PIK3CB, PIK3R3, POLR2C, PRLHR, PTPN6, RBM39, RNF182, RPRM, SHC2, SKI, SLC15A3, SLC1A3, ST6GALNAC2, STEAP1, TAF12, THBS1, TNFRSF1B, UAP1, UBE3A, UGT1A6, UNC5A, VPS4A, ZNF33B

Column: 41467_2024_48953_MOESM6_ESM.xlsx-Table_S3-5-Unnamed_170
Genes (63): ADRA2A, AGPAT3, APIP, ARHGAP6, ARRB2, BCL2A1, BID, CDC14A, CHRNA9, CLU, CNGA3, CXCR3, CXCR6, DBT, DEFA1, EDNRA, EIF2B5, EIF5B, ESRRA, FGF21, GNAI2, GPC1, HS3ST3B1, HTR2A, INHBA, ITGA4, ITGA6, ITGAE, KREMEN2, LDLR, LHCGR, MAP2K1, MAPKAPK2, MCM2, MINK1, MYD88, MYO10, NCF1, NECTIN2, NFKBIB, NPY4R, OR2A4, OR56A4, PIK3CA, PIK3R2, PNISR, POLR2A, POLR2D, PSMA6, RNGTT, SLC25A20, SLC27A2, SLC30A3, SLCO2B1, ST6GALNAC3, TAF10, TNFRSF10D, TNFRSF14, UBE2D2, UGT1A5, VPS4B, YWHAE, ZNF33A

Column: 41467_2024_48953_MOESM6_ESM.xlsx-Table_S3-5-Unnamed_171
Genes (61): ABCC5, AFMID, AGAP2, ANGPT1, ARHGAP4, ATP9A, B4GALT2, CCL5, CDC40, CERS5, CFL2, CSF3, CXCL2, CXCR5, EDNRB, EIF2B4, EIF5A, FGF20, GNAI3, GOT1, HTR2B, IL1RAP, IL3RA, IRF1, ITPR1, KIF22, KREMEN1, MCM3, NFYA, NMUR2, NTRK1, OR10A7, OR10J1, OR8B4, PDCD1, PIK3R5, PIKFYVE, PKMYT1, PLD4, POLR1H, POLR2B, POLR2E, PPP2R2A, PSMA7, SELE, SLC1A6, SLC30A6, SOS2, SSRP1, TICAM2, TNFRSF10C, TPR, TRAF2, TRAF6, UBE2D3, UBE3B, UGT1A4, UNC5D, YWHAB, ZNF2, ZNF439

Column: 41467_2024_48953_MOESM6_ESM.xlsx-Table_S3-5-Unnamed_172
Genes (62): ALAD, ARHGAP5, ASB12, BTN2A1, C5AR2, CDC14B, CERS6, CHRND, CNGA4, CSF2, DOCK1, EIF4G1, GFPT1, GRK2, GRM5, GZMB, H2BC21, HCRTR1, HDAC9, HIBCH, IDH1, IFNG, IGFBP5, INHBC, ITGA3, ITPR2, KLF5, MAP2K2, MAPK3, MTM1, NFKB1, NFKBIA, NMUR1, NUP133, OPRL1, OR56A3, OXT, PIK3CA, PIK3R6, PLD2, POLR2C, PPARG, PSMA4, PSMD11, PYGO2, QRFP, RANGAP1, RXRG, SAR1B, SEC24D, SHC1, SLC15A4, SLC1A7, SLC30A5, SLIT2, SNRNP40, SRSF3, TICAM1, TNF, UBE2D4, UGT1A3, UGT1A9

Column: 41467_2024_48953_MOESM6_ESM.xlsx-Table_S3-5-Unnamed_173
Genes (61): ACADS, ACLY, ADRA1D, AGPAT4, ATRX, BCAR1, BZW1, CACNG8, COMT, CXCL1, DEFB108B, ERCC2, G3BP2, GEM, GPR87, GRIA2, HCRTR2, IL9R, ITGA2, ITGAD, ITPR3, KDSR, KLF4, KNG1, MAP2K1, MAP2K3, MAPK3, MYH14, NEK2, NFKB2, NPS, NUP153, OR10A6, OR8B3, PCYT2, PHKG2, PLD1, POLR2F, PPP2CB, PPP2R5D, PROC, PROZ, PSMA5, PSMD10, PTPN6, RASGRF1, RGS16, RUNX1T1, SIN3A, SLC38A4, SMOX, SRSF4, TAB3, TAF1, TNFRSF10B, TNFRSF21, UBE2D1, UBE3C, UGT1A9, VBP1, ZNF337

Column: 41467_2024_48953_MOESM6_ESM.xlsx-Table_S3-5-Unnamed_174
Genes (62): ABL1, ADAM17, ADCYAP1, AGAP1, ASB13, CACNB2, CCL4, CDC42, CFL1, CHRNE, CXCL3, CYP2F1, DHPS, EDNRA, EIF2B3, EP300, ERCC3, FADS1, FGF23, G6PC2, GNA11, GPR85, GRIA3, GRIP1, GZMA, HP, HSP90B1, IBSP, IGFBP4, IGFBP6, IRF9, ITGA9, KPNB1, MAF, MAPK9, MAPKAPK2, MED27, NECTIN2, OR6C68, PIK3CB, PIK3R2, PIK3R3, PLD3, PMF1, PSAP, PTPN11, RASGRF1, RCAN1, SHC2, SLC30A2, SLC38A3, SOS1, SPR, SRSF5, SUOX, TAB2, TCF7, TNFRSF10A, UAP1, UBE2D2, UBTF, ZNF215

Column: 41467_2024_48953_MOESM6_ESM.xlsx-Table_S3-5-Unnamed_175
Genes (61): ADRA1B, AGPAT5, AP2M1, ASB18, AURKA, CALCRL, CAPZA2, CISH, CLASP1, CRH, CXCL6, EDNRB, FGF18, FGF22, FOXO1, FUT8, GALK1, GFPT2, GRIP2, GRK1, HGF, IFNK, IGFBP5, IL1RAP, IMMT, INHBB, IRF4, LCK, MAPK8, MAPKAP1, MCHR1, MED29, MERTK, MXD1, MYH9, NFASC, NUP35, OIP5, OR12D3, PHKG1, PIK3R2, POLR2D, POLR2G, POMC, PRKN, PSMA2, PSMD13, PTK2B, RASGRF2, RDH12, RPS6KA6, SHC3, SLC30A1, SLC38A5, TAB1, TBXA2R, TFDP1, UGT1A7, XAF1, ZNF354B, ZNF436

Column: 41467_2024_48953_MOESM6_ESM.xlsx-Table_S3-5-Unnamed_176
Genes (59): ADRA1A, CCL3, CX3CR1, CXCL5, CXCR2, ERCC2, FGF17, FOXO4, GMPPA, GPR83, GRIA1, GRK4, GSK3B, HTR2C, IGFBP3, INHBE, INSM1, IRF5, ITGA8, ITPR1, KL, LOX, MAP2K1, MAPKAPK3, MAT1A, MED24, MEN1, NRAS, NUP155, PAK5, PIK3CB, PIK3R6, PIN1, POLR2E, POLR2H, PRDM1, PRKG2, PSMA3, PTK2B, RASGRF2, RCHY1, RDH11, RNF34, RPL13A, RPS6KA1, SEH1L, SLC14A1, SMAD3, SNRPA1, SORL1, SOS2, SRSF6, STX7, SUMO1, TAB1, TFDP2, THPO, VCAN, ZNF354A

Column: 41467_2024_48953_MOESM6_ESM.xlsx-Table_S3-5-Unnamed_177
Genes (58): ACLY, ALDH2, ASB16, C5AR1, CACNB3, CD8B, CXCR1, EDNRA, EP300, ERCC3, ESRRG, GMPPB, GRK6, HCAR3, HTR2A, IFNAR1, IFNW1, IGFBP4, ITGA1, ITGA7, ITPR1, ITPR2, KNG1, MET, MINK1, MUC5AC, NOS1, NUP50, P2RY1, PIAS4, PIK3CA, POLR2F, POLR2I, PRKG1, PSMA1, PSMD12, PYCARD, RAC1, RBMX, RCHY1, RDH10, RFC4, SGPL1, SHC4, SLC14A2, SLCO1A2, SLIT1, SOS1, SRSF7, STK25, STX6, TBX5, TNC, TRPC1, TST, UBE2D3, WNT2B, ZNF214

Column: 41467_2024_48953_MOESM6_ESM.xlsx-Table_S3-5-Unnamed_178
Genes (59): ACP5, APCS, ASB17, AVPR2, BCL2L1, BLNK, BNIP3L, CACNB4, CAPZA1, CCL2, CCL7, CDK5, CHP2, CSH1, CUL1, CXCL8, DEFB1, EDNRB, EGFR, EIF4G3, ERBB4, EVL, FGA, G6PC3, H2BC26, HCAR1, HEBP1, HSP90AA1, HTR2B, HTR3A, IFNAR1, IRF2, ITGA6, ITPR3, KNG1, MAL, MAN1A2, MAPK3, MED23, NAGS, NOS2, NUP35, NUP37, OR5AU1, PHKB, POLR2G, PSAP, PSMD14, RFC5, RPL37A, RPS6KA3, SHC1, SLC27A4, SMAD2, STX5, UBE2D4, YY1, ZNF433, ZNF577

Column: 41467_2024_48953_MOESM6_ESM.xlsx-Table_S3-5-Unnamed_179
Genes (58): ALB, ASB10, BCL2L12, CAMK2G, CCL7, CDH8, CEBPA, CHP1, CHRNG, CR2, CREB1, EIF4E1B, ETF1, FGB, FOXN3, FOXO3, GZMK, HRH4, HSP90AA1, IFNA10, IGFBP3, IL3RA, ITGA5, KDSR, LCN2, MAN1A1, MAP2K2, MAPK1, MAS1L, MCHR1, MCM10, MED26, NPW, NUP107, OR51V1, P2RY6, PGK2, PHLPP1, PIK3C3, PIK3R2, PIK3R5, PIN1, PIP5KL1, POLR2J, PPARD, PSEN1, RAC1, RASGRF1, SLC25A10, SLC27A6, SLC4A10, SRSF9, STX4, TAF9, TCF7, UBE2D1, UBE2K, UST

Column: 41467_2024_48953_MOESM6_ESM.xlsx-Table_S3-5-Unnamed_180
Genes (59): ACO2, ALDH9A1, APOA1, ASB11, CCL5, CCN2, CDKN1B, CEBPB, CHUK, CREB1, CXCR4, DDX23, FGF16, FGG, FLNA, FST, G6PC2, GALNT9, GEM, GPR83, GRK5, HRAS, HRH1, HSP90B1, HTR1F, IARS1, IFNA10, IFNAR2, IRF3, ITPR1, MAP3K14, MAPK1, MED25, NELL2, NPBWR1, NPY5R, OGN, OR2V2, OR2W3, ORC6, PGK1, PLA2G12A, PLAU, POLR2H, POLR2K, PTPN21, RFC2, RPS6KA2, SHC2, SLC26A1, SLIT3, SMAD4, SOS2, STX3, TAF6, UBE2D2, UBE2N, ZNF213, ZNF432

Column: 41467_2024_48953_MOESM6_ESM.xlsx-Table_S3-5-Unnamed_181
Genes (58): APH1B, CCL4, CDK2, DOCK1, DSG1, EIF4B, ERBB3, FBN1, FOXO1, FOXO4, G6PC3, HRAS, HRH3, HTR1F, IFNAR2, IL7R, ILK, ISG15, KRT6A, MBOAT7, MCHR2, MUC5B, MYO1F, NEFL, NPY, NR4A3, NUP54, OR14I1, OR2V1, OR2W1, PAK4, PDPK1, POLR2I, PORCN, PTPN22, RAC2, RAD21, RDH16, RFC3, RHEB, RNF19B, RPLP0, SEMA3A, SLC25A15, SLC26A3, SLC27A4, SLC39A7, SRSF11, STX2, SYNJ2, TBXA2R, TRAF6, UBA52, VWF, WNT3A, YBX1, ZNF334, ZNF431

Column: 41467_2024_48953_MOESM6_ESM.xlsx-Table_S3-5-Unnamed_182
Genes (58): ADORA1, AGXT, APH1A, AVPR2, BCAR1, BCL2, CALCR, CCL1, CCL3, CSF1R, CTDP1, CXCR3, EIF4G2, ESR1, FBP1, FGF19, GRK5, GRK7, GZMM, IGL, IL7R, ITGA4, ITGB1, KCNH1, MAFF, MAP2K1, MAP3K10, MAPK7, MARK2, MBOAT2, MCFD2, MED20, MYH10, NRAS, OR8A1, ORC5, OSBPL1A, OTUD5, P2RY4, PDIA3, PDPK1, PECAM1, PIK3R3, PIK3R5, PLAUR, POLR2J, POLR2L, PRLHR, RCHY1, RFC1, SLC17A7, SLC26A2, SLCO1C1, TAF5, U2AF2, UGT2A3, ZNF212, ZNF430

Column: 41467_2024_48953_MOESM6_ESM.xlsx-Table_S3-5-Unnamed_183
Genes (54): ALB, AMHR2, BDKRB1, CASP9, CCL2, CCL5, CCNT2, CDH3, CDKN1A, CSK, DDC, DDX20, DSG2, FBP2, FCN3, FOXO3, GEM, HGF, HTR1D, IL2RA, IL7R, ITGA6, KCNE3, KCNH2, KPNA7, LAMC1, LEPR, LRRC41, MAP3K10, MAP3K11, MAP3K8, MAPK1, MAPK6, MGAT4A, MMP7, NR4A2, NTRK1, OR11A1, ORC2, PAK3, POLR2K, PTPN23, RELA, SGPP2, SLC25A4, SLC25A6, SLC2A1, SMC1B, SOS1, SRC, SYNJ1, UGT2A2, YWHAZ, ZNF454

Column: 41467_2024_48953_MOESM6_ESM.xlsx-Table_S3-5-Unnamed_184
Genes (57): ALDH3A2, APOA1, ARRB2, AXIN2, B4GALNT1, B4GALT3, CCL19, CCL4L1, CCND1, CCNT1, CDC42, CUL5, CYBB, EIF2A, FGFR1, FOXO1, GRIA4, GUCY1B1, HCRTR1, HMGN1, HRAS, IFT57, IL2RB, INSL3, IRF6, IRS1, ITGA3, LCP2, MAP3K14, MASP1, MC4R, MCF2L, MED22, MGAT4B, MYH11, NPBWR2, NSF, NUP43, OR1F1, P2RY2, PIK3R2, PIK3R4, PIK3R5, RPLP2, SGPP1, SH2B1, SLC25A5, SLC41A1, SMARCD3, SMC1A, SOD1, ST6GALNAC2, TFDP2, TRAF1, U2AF1, UROC1, ZNF333

Column: 41467_2024_48953_MOESM6_ESM.xlsx-Table_S3-5-Unnamed_185
Genes (55): CACNG2, CCL4, CCL4L2, CD244, CDC42, CDH11, CYBA, CYCS, DAD1, FGF10, FLNB, GHR, GPER1, HDAC3, HMGN2, HS3ST3A1, HSD17B2, HTR1E, INSIG1, INSL5, IRAK1, IRS2, ITGA2, JAK1, JAK3, KCND1, LAMC3, MAP3K12, MBOAT1, NADK, NPY5R, NRAS, OR52W1, ORC1, P2RY1, PAK6, PIK3R4, PMCH, POLR2L, PPM1G, PPP2R5C, SLC26A9, SLC2A2, SLCO1A2, SMAP1, SQOR, SRPRA, ST6GALNAC3, STK25, TAF4, TRAF3, TRIM37, UBE2D3, WRAP53, ZNF354C

Column: 41467_2024_48953_MOESM6_ESM.xlsx-Table_S3-5-Unnamed_186
Genes (55): AXIN1, BDKRB2, CACNG3, CASP2, CCL3, CDC42EP4, CDK7, CEBPD, CLASP2, CRK, CSH1, CSTF2T, DSG3, EIF4EBP1, F2R, GNB1, HCRTR2, HTR1E, HTR1F, IKBKG, IL15RA, IL2RA, IL5RA, KPNA5, LAT, LCK, LPL, MAP3K11, MAP3K13, MAPK4, MED21, MGAT4C, MKRN1, NPFF, NUP37, OR1S2, OR2H2, ORC4, PIK3R3, PLAAT3, PROS1, RNF19B, RPLP1, SAR1B, SLC25A1, SLC26A4, SLC2A3, SLC38A2, SRM, SRSF1, TCEAL3, TRAF2, UGT2B11, ZNF211, ZNF614

Column: 41467_2024_48953_MOESM6_ESM.xlsx-Table_S3-5-Unnamed_187
Genes (55): ADCYAP1, APLN, ARHGEF12, ARPC4, AVPR2, B4GALT4, BCAR1, BIRC5, BRK1, CAMK2G, CASP3, CCL18, CCL2, CDH1, CDK6, CERS1, CRK, DRD2, EPOR, ERO1A, FASLG, GALC, HSD17B10, HSP90AB1, HTR1B, IGFBP6, IL2RB, IL5RA, IRF7, KLHL18, KRAS, LAMC2, MAN1B1, MAP3K7, NUP107, OR1S1, ORC3, PIAS1, PPP2R5B, PTTG1, RBM5, REG1A, SLC26A7, SLC38A1, SLC41A2, SRSF2, TAB2, TAC3, TACSTD2, TRIM39, UAP1, UBE2D1, UBE2R2, UGT2B10, ZNF331

Column: 41467_2024_48953_MOESM6_ESM.xlsx-Table_S3-5-Unnamed_188
Genes (54): ADNP, AP1G1, ATP5F1B, B4GALT1, B4GALT5, CACNG4, CCL17, CERS2, CREM, CSF2RA, CUL1, DRD3, ECT2, ESPL1, FTCD, GAST, GLB1, GNAS, GRAP2, HTR1D, HTR5A, IGFBP5, IL2RA, IRS1, KCND2, KIF5B, KPNA3, MAP3K14, NFKB1, NRG1, OR13D1, OR2H1, OR51V1, PIK3AP1, PIK3R2, PLEC, POLR2A, PPP2R5E, PSMA8, QRFPR, RANGAP1, SEC22C, SEMA3E, SEMA6C, SLC26A6, SLC2A4, SOS1, SRC, UBA3, UBE2D1, UBE2D2, UGT2B15, VPS45, ZNF573

Column: 41467_2024_48953_MOESM6_ESM.xlsx-Table_S3-5-Unnamed_189
Genes (55): ARHGAP6, B4GALT6, BNIP3L, CAMK2A, CASC3, CCL19, CDK4, CKMT2, CSF2RA, CSF2RB, DAGLA, DBF4, DEFB1, DRD4, EFCAB13, FBN1, FGF14, FURIN, GAPDH, HLA-DOB, HTR1E, IL2RB, IRS2, JAK2, KCNJ2, MAMLD1, MAP3K7, MET, NRG2, OPRM1, OR2V2, OR8H3, PIAS3, POLR2A, POLR2B, PPP2R5D, PSMB7, RAB5A, RALGDS, RASGRP3, RPL36A, SCIN, SEH1L, SEMA6D, SLC27A5, SLC2A5, SST, SYT2, TAC1, TNFRSF25, TPM1, TPP2, UGT2B17, VAPA, WDR1

Column: 41467_2024_48953_MOESM6_ESM.xlsx-Table_S3-5-Unnamed_190
Genes (54): ARHGEF11, B4GALT2, CAMK2B, CBS, CCL16, CCN2, CDK2, CERS3, CSF2RB, CYP4B1, DAGLB, EIF4H, ERBB2, FGF13, FOLR3, HLA-DOB, HTR1A, HTR1B, IL18RAP, INSL3, ITGB3, KCND3, KCNJ3, KPNA4, LPAR6, NFKB2, NFKBIE, NOP56, NTRK2, OPRK1, OR2V1, OR8H2, PIP5KL1, PLEK, POLR2B, POLR2C, PPP2R5A, PSMB8, SAT1, SEC23A, SLC16A3, SLC2A1, SLC2A6, SLCO1B1, SPRY4, SSBP1, SSTR1, TAB1, TANK, TRAF1, UBA2, VAPB, VCL, ZNF571

Column: 41467_2024_48953_MOESM6_ESM.xlsx-Table_S3-5-Unnamed_191
Genes (54): APP, BDKRB1, CCL17, EIF4E, EIF4EBP1, FGFR4, HMMR, HNMT, HSP90B1, ITGAV, ITGB2, ITGB3, KCNJ4, LDLR, MAP3K8, MAT2B, MCM4, NRG3, OPRM1, OR8H1, OSBPL11, OSBPL1A, PGF, PIK3CG, PLEKHG5, PLPP1, POLR2C, POLR2D, POMC, PRKCSH, PSMB5, PSMD11, PTEN, RORA, SHC1, SLC2A7, SLCO1B3, SMAP2, SPRY3, SSTR2, STYK1, SUCLA2, SYT1, TPO, TPR, TRPC6, UBA1, UBA52, UTS2R, VCL, VEZF1, WNT16, ZNF429, ZNF570

Column: 41467_2024_48953_MOESM6_ESM.xlsx-Table_S3-5-Unnamed_192
Genes (54): BDKRB2, CCL7, CCN4, CEP43, CYP19A1, DOCK4, DYRK3, EIF3A, EPHB6, FGF13, FOLR2, FURIN, FYN, HARS1, HCRTR1, HK1, HLA-DOA, HTR1A, INSL5, ITPR2, KCNAB1, KPNA1, KRT6B, LINGO1, MAP2K2, MAT2A, NAGS, NUP37, OR52M1, PIAS2, PIK3CD, PLEKHG2, PLPP2, POLR2D, POLR2E, PSMB6, PSMD10, PYCARD, RAMP3, RARG, RASGRP1, RGS11, SAE1, SENP2, SLC2A4, SLC2A8, SLC37A4, SPRY2, SSTR1, THBS1, TNFRSF8, TRAF3, UBC, VWF

Column: 41467_2024_48953_MOESM6_ESM.xlsx-Table_S3-5-Unnamed_193
Genes (51): ARHGEF12, ARRB2, BCL9, CBL, CCL16, CCL5, CCN5, CREM, CUL7, FGF18, FGFR3, FOLR1, GANAB, HCRTR2, HS2ST1, IDH3G, ITGB3BP, ITPR3, KCNAB2, KPNA2, KYNU, LEPR, MCM5, NEO1, NRG4, NTRK1, OR10V1, PDPK1, PLA2G10, POLR2E, PSMB3, PSMD13, RGS10, RGS2, RORC, SEMA6A, SLC2A9, SLC36A2, SPRY1, SRC, SSTR2, SSTR3, TM7SF2, TNFRSF10B, TRA2B, UBB, UGT2B4, VIPR2, WASF1, ZNF426, ZSCAN32

Column: 41467_2024_48953_MOESM6_ESM.xlsx-Table_S3-5-Unnamed_194
Genes (51): ACKR3, ADORA2B, ARHGAP1, CCL4, CDC42, CDK1, CHUK, COBLL1, EPHB2, FGF17, FURIN, GAPDH, GLIPR1, GOLIM4, HK3, HLA-DOA, HTR1A, IGFBP2, IL6R, INSIG1, IRS4, KCNAB3, KLC2, LRRC41, MAN1C1, MAP3K12, NCF2, NFAT5, NLRP3, NUP107, OR4C13, PIK3CD, PIK3CG, PLG, PLPP3, POLR2F, PSMB4, PSMD12, RPL35A, SLC13A2, SLC25A21, SLCO2B1, SRC, SSTR4, TNFRSF9, TRPC7, UTS2B, VIPR1, WASF2, ZNF208, ZNF425

Column: 41467_2024_48953_MOESM6_ESM.xlsx-Table_S3-5-Unnamed_195
Genes (51): AGXT, ANOS1, CACNB2, CBL, CCL3, CCNA1, COX7A1, CSNK1G2, CUL5, EFEMP1, ERCC6L, FGF12, FGR, FLT1, GSK3B, HK2, IFNA14, IGF1R, ITGAE, KRAS, MALT1, MAP2K2, MAP2K6, MCM6, MED31, NCK1, NLRP1, OR4C12, PCBD1, PDPK1, PGM3, POLR2G, PSMB1, RGS12, RORB, RPL23A, RRH, SEMA6B, SLC13A3, SRF, SSTR3, SSTR5, TIAM1, TNFRSF10A, TNFRSF4, TPR, TREM1, TTN, YWHAB, ZNF420, ZNF569

Column: 41467_2024_48953_MOESM6_ESM.xlsx-Table_S3-5-Unnamed_196
Genes (51): ADORA2B, ARHGAP5, ARRB2, CCL2, CDC42, CYP19A1, DIABLO, DSE, EEF2, F2R, FGF16, FGF7, FGFR1OP2, FGFR2, GFER, GNAL, GSK3A, IFNA16, IFNA21, IL13RA1, IL6R, ITGAD, KLC1, MAP3K7, MAPK9, MCM7, MCM8, MET, MLNR, NCF4, NCK2, NFKB1, NGF, NPY2R, OR6C6, OSBP, PIK3CD, PIK3CG, PLAT, POLR2H, PTH2, SLC15A4, SLC36A1, SSTR4, TRPC4, TSHB, UGGT2, UGT2B7, VAC14, ZFP69B, ZNF205
